Gene lists read by software from the paper's tables and supplementary files (Rummagene). Names were converted to human gene symbols, whatever the organism studied; row order is not kept.

Genes (178): NFKB1, STAT1, HSF2, PATZ1, GLI1, TRIM28, SOX15, NR2F2, RARB, GABPB2, USF1, NOTCH1, PBX2, SOX12, RUNX3, GLI2, TFAP4, PAX2, TCF7, RARA, PITX2, NFIL3, SOX11, ZBTB16, E2F1, SMAD3, IRF6, AR, STAT6, ZEB1, ZNF274, IRF1, MAFK, HIF1A, STAT5A, DCP1A, TEF, RUNX2, RXRA, REL, BHLHE41, NFKB2, RARG, CDX1, POU5F1B, ONECUT1, FLI1, HAND1, FOXO3, AHR, STAT3, HOXA4, HNF1B, NR1H2, RXRB, FOXA1, CEBPB, FOXO4, SRY, HES1, MXD1, RUNX1, ATF3, SOX21, SP3, RELA, ZNF350, TAL2, PGR, TTF2, MAF, FOXL1, POU5F1, STAT5B, MEF2D, GTF2A1, NKX2-1, NFE2, CTNNB1, TFAP2C, ALX1, NFYB, MYOG, FOXJ1, TCF3, TCF12, MYOD1, HLF, ARID5B, PBX1, RORA, TFE3, GTF2I, IRF2, NR5A1, GLI3, POU1F1, PPARG, NKX3-1, GABPA, ESR1, ATF1, GCM1, POU2F1, ONECUT2, NFIC, ATF4, SRF, E2F3, PRDM1, MEIS1, IRF3, FOXA2, FOXF1, FOXJ2, PBX3, NR3C1, NR2F1, ATF2, MYF6, NR1H4, MAFG, STAT4, MYCN, ASCL1, SREBF1, SOX4, HNF1A, BACH1, MEF2A, GTF2A2, SOX8, TBP, CBFB, STAT2, HNF4G, SOX9, TFCP2, RFX1, FOXF2, ZNF263, CDX2, EGR1, ELF1, ELK1, GATA1, MYC, E2F4, PPARD, VDR, MTF1, SOX3, MAFB, GATA4, CUX1, DDIT3, TGIF1, YY1, TFAP2A, SMAD2, FOXA3, JUN, SMAD4, CEBPG, XRN2, ZNF589, CREB1, FOXC1, HAND2, TFAP2B, IRF5, NFE2L1, CREM, XBP1, REST, ZBTB6, E2F5, RREB1
Column: 12967_2015_718_MOESM2_ESM.txt--SMAD3

Genes (48): PGR, HAND1, E2F3, FOXA3, TCF12, AR, MAFG, MEIS1, STAT4, FOXA2, MYC, CDX2, NFIL3, HNF4G, ONECUT1, E2F1, PBX3, XBP1, FLI1, HSF2, RUNX2, SOX11, SOX12, USF1, REL, NOTCH1, PRDM1, TCF7, HES1, GATA4, GLI2, HAND2, SOX4, MAF, ZNF350, TCF3, SOX8, REST, SMAD3, SOX9, GATA1, JUN, TFAP2C, GLI3, EGR1, FOXC1, HNF1B, SREBF1
Column: 12967_2015_718_MOESM4_ESM.xlsx-Table_S4-Table_S4_Differentially_expressed_TFs_for_SPNs_to_Non-neoplastic_samples

Genes (51): NCAM1, MEIS1, MAFG, SERPINA1, HSF2, SOX4, PGR, SMAD3, E2F3, CTNND1, SOX11, TCF12, PPARD, MXD1, REL, SOX9, CLDN7, MME, RARB, TFCP2, MUC1, AMACR, SREBF1, TCF7, VIM, CD99, GTF2A2, GTF2A1, PTGS2, LEF1, CTNNB1, MEF2D, XBP1, MYC, CBFB, TFE3, AR, ATF4, JUN, IRF1, RUNX2, PBX3, ENO2, CDH1, FOXO3, USF1, FLI1, RXRA, GLI2, HNF4G, CLDN5
Column: 12967_2015_718_MOESM5_ESM.xlsx-short_nodes_exp-Genes_marked_in_green_are_those_exclusively_douregulated_in_SPN_Genes_marked_in_red_are_those_exclusively_douregulated_in_SPN

Genes (19): SERPINA1, CTNND1, PTGS2, FLI1, MME, CTNNB1, CLDN7, CDH1, ENO2, CCND1, PGR, NCAM1, CD99, AMACR, LEF1, AR, VIM, CLDN5, MUC1
Column: 12967_2015_718_MOESM3_ESM.xlsx-Table_S1-Table_S1_26_genes_which_have_been_reported_to_be_related_with_SPNs_1_2_and_3_represent_TFs_miRNAs_and_target_genes_respectively

Genes (33): GTF2A1, SOX4, REL, MEF2D, ATF4, TFCP2, PPARD, CBFB, IRF1, RUNX2, HNF4G, GTF2A2, HSF2, MEIS1, MYC, TFE3, PBX3, SOX11, TCF7, MAFG, GLI2, MXD1, SOX9, RARB, SMAD3, JUN, USF1, E2F3, FOXO3, XBP1, TCF12, RXRA, SREBF1
Column: 12967_2015_718_MOESM3_ESM.xlsx-Table_S3-Table_S3_43_new_candidate_genes_in_the_shortest_paths_1_and_2_represent_TFs_and_miRNAs_respectively

Paper: PMC4650856
